Paper: PMC7982650 (part 29 of 45)
Source: Rummagene, which extracts columns of genes from supplementary tables. Genes are given as human symbols even where the study used another organism, and not in the table's order.

Column: Data_Sheet_2.xlsx-Table_S7-Unnamed_5
Caption: (Ishigaki et al., 2020). The details of the two GWAS data are provided in **Supplementary Table 1**  Click here for additional data file
Genes (2114): A2M, A4GALT, AAK1, ABCB1, ABCB4, ABCC4, ABCG1, ABCG2, ABHD17A, ABL2, ABLIM1, ABO, ACAP2, ACER2, ACKR1, ACOX1, ACSL5, ACTA2, ACTB, ACTG1, ACTN1, ACTN4, ACTR2, ACTR3, ACVR1, ACVR2A, ACVRL1, ADAD2, ADAM15, ADAMTS1, ADAMTS6, ADAMTS9, ADAR, ADARB1, ADCY4, ADD1, ADGRA2, ADGRE3, ADGRF5, ADGRG1, ADGRG6, ADGRL2, ADGRL4, ADH1B, ADIPOR2, ADIRF, ADM, ADM5, ADPRH, ADRM1, AFAP1L1, AFAP1L2, AFDN, AFF1, AFF3, AGFG1, AGPAT2, AHNAK, AIF1L, AKAP12, AKR1B1, AKR1C1, AKR1C2, AKR1C3, AKT3, ALAS1, ALPK1, ALPL, ALS2CL, ALYREF, AMBRA1, AMOTL1, ANGPT2, ANGPTL4, ANKRD10, ANKRD12, ANKRD17, ANKRD29, ANKRD33B, ANKRD37, ANKS1A, ANO2, ANO6, ANP32B, ANXA1, ANXA11, ANXA2, ANXA2R, ANXA3, ANXA5, AP2B1, AP3M2, AP3S1, APBB2, APH1A, APOL1, APOL2, APOL3, APOL4, APOL6, APOLD1, APP, APRT, AQP7, ARAP3, ARCN1, ARF1, ARF6, ARFGAP3, ARFGEF2, ARFIP1, ARGLU1, ARHGAP18, ARHGAP26, ARHGAP27, ARHGAP29, ARHGAP31, ARHGDIA, ARHGEF12, ARHGEF15, ARHGEF19, ARHGEF28, ARHGEF3, ARID5A, ARL15, ARL4A, ARL5B, ARLN, ARMC9, ARPC1B, ARPC2, ARPC3, ARPC5L, ARRDC1, ARRDC2, ARRDC3, ARSG, ART1, ART4, ART5, ASAP1, ASCC3, ASRGL1, ASXL1, ATF7IP2, ATG101, ATL3, ATOH8, ATP10A, ATP11A, ATP1A1, ATP1B3, ATP5F1E, ATP5MG, ATP5PF, ATP6V0E1, ATP6V1F, ATP6V1G1, ATP7B, ATP8B1, AURKAIP1, AVEN, AXIN2, B2M, B3GNT2, B4GALT1, B4GALT3, B4GALT5, BABAM2, BACE2, BACH1, BAG1, BAG3, BAIAP2L1, BATF2, BAZ1A, BBLN, BBS9, BCAM, BCAP29, BCAR3, BCL10, BCL2L1, BCL2L14, BCL3, BCL6B, BCR, BDKRB1, BEND7, BHLHE40, BIRC3, BLCAP, BMAL2, BMP6, BMPR2, BNIP2, BOC, BRD4, BRI3, BRK1, BSG, BST2, BTF3, BTG1, BTG2, BTN2A2, BTN3A1, BTN3A2, BTN3A3, BTNL3, BTNL8, BTNL9, BZW1, C12orf57, C14orf119, C19orf33, C19orf53, C1R, C1RL, C1orf115, C1orf54, C2CD2, C2CD4B, C2CD4C, C8orf58, C9orf40, CA5A, CACYBP, CADPS2, CALCOCO2, CALCRL, CALD1, CALHM2, CALHM5, CALM1, CALR, CAMK1D, CAMK2D, CAP1, CAPN1, CAPNS1, CAPZA2, CARD10, CARD16, CARD6, CARD8, CARHSP1, CASKIN2, CASP1, CASP10, CASP4, CASP7, CASP8, CASS4, CAST, CASZ1, CAV1, CAV2, CAVIN1, CAVIN2, CAVIN3, CBFA2T3, CBLL1, CBX2, CCDC102A, CCDC124, CCDC149, CCDC186, CCDC50, CCDC68, CCDC69, CCDC71L, CCDC85A, CCDC85B, CCDC88C, CCM2L, CCN1, CCN2, CCND1, CCND2, CCND3, CCNI, CCNL1, CCNY, CCRL2, CCSER1, CCSER2, CCT5, CCT6A, CCT7, CCT8, CD109, CD151, CD2, CD274, CD2AP, CD302, CD320, CD34, CD40, CD46, CD58, CD59, CD63, CD79B, CD8B2, CD93, CDA, CDC14A, CDC26, CDC34, CDC37, CDC42, CDC42BPA, CDC42EP2, CDC42EP3, CDC42EP4, CDC42EP5, CDC45, CDC7, CDCA7L, CDH2, CDH5, CDK17, CDK2, CDK2AP2, CDKN1A, CDV3, CDYL, CDYL2, CEACAM19, CEBPD, CEBPG, CEMIP2, CENPB, CEP112, CERK, CFB, CFH, CFI, CFL1, CFLAR, CGAS, CGNL1, CHCHD2, CHCHD3, CHD1, CHD3, CHIC2, CHMP2A, CHMP3, CHMP4C, CHST15, CHSY1, CIITA, CIMAP1B, CIMAP1D, CKMT2, CLDN5, CLEC14A, CLEC1A, CLEC2B, CLEC3B, CLEC4E, CLIC1, CLIC3, CLIC4, CLIC5, CLIP1, CLPP, CLTB, CLTC, CMIP, CMPK2, CMTM6, CMTM8, CNDP2, CNFN, CNKSR3, CNN2, CNN3, CNOT12, CNOT6L, CNOT8, CNRIP1, CNST, CNTLN, CNTNAP3B, COBLL1, COL4A1, COL4A2, COMTD1, COP1, CORO1B, COX17, COX4I1, COX4I2, COX5B, COX6B1, COX6C, COX7A1, COX7A2, COX7C, COXFA4L2, CP, CPA3, CPD, CPLX1, CPNE8, CPT1A, CRACDL, CRACR2B, CRBN, CREB1, CREB3, CREM, CRIM1, CRIP1, CRIP2, CRK, CRYBG3, CSDE1, CSF3, CSNK1A1, CSNK1G3, CSRNP1, CSRP2, CST3, CSTB, CTAGE6, CTDSP1, CTNNA1, CTNNAL1, CTNNB1, CTNND1, CTSS, CTTNBP2NL, CX3CL1, CXCL1, CXCL10, CXCL11, CXCL12, CXCL2, CXCL3, CXCL8, CXCL9, CYB5R3, CYBA, CYP1B1, CYP4B1, CYSLTR2, CYSTM1, CYTH1, CYTH3, CYYR1, DAB2, DAB2IP, DACT2, DAD1, DAP, DBN1, DCAF5, DCBLD1, DCHS1, DCN, DCP2, DDAH2, DDIT4, DDX21, DDX5, DDX60, DDX60L, DEGS2, DELE1, DENND1A, DENND2C, DENND3, DENND4C, DEPP1, DERA, DESI2, DGKE, DGKH, DHFR, DIAPH1, DLGAP4, DLL4, DNAJA1, DNAJB6, DNAJC1, DNAJC15, DNAJC3, DNASE1L3, DNPEP, DNTTIP2, DOC2B, DOCK1, DOCK6, DOCK9, DPM3, DRAM1, DSP, DSTN, DTX3L, DUSP1, DUSP23, DUSP5, DUSP6, DYNC2I1, DYRK1A, DYSF, EBF1, ECE1, ECH1, ECI2, ECM1, ECT2, EDF1, EDN1, EDN3, EEF1A1, EEF1B2, EEF1D, EEF2, EFCAB14, EFCC1, EFEMP2, EFNA1, EFNB2, EFR3B, EGFL7, EGFR, EGLN1, EHBP1L1, EHD2, EHD4, EI24, EIF1, EIF2AK2, EIF2S1, EIF2S2, EIF3A, EIF3G, EIF3I, EIF4A2, EIF4EBP2, EIF4G2, EIF5B, ELF1, ELF2, ELFN1, ELK3, ELK4, ELOB, ELOC, ELOVL7, EMC6, EMCN, EML1, EMP1, EMP2, EMP3, ENG, ENTPD1, ENY2, EOGT, EPAS1, EPB41L4A, EPHA2, EPHA3, EPHA4, EPHB4, EPHX4, EPS8L1, EPSTI1, ERAP2, ERG, ERN1, ERO1A, ERP29, ERVMER34-1, ESAM, ESR2, ESYT2, ETFA, ETS1, ETS2, ETV6, ETV7, EVA1A, EVA1B, EVA1C, EXOC2, EXOC3L1, EXOC6, EXOC6B, EXPH5, EZH2, F11R, F2RL3, FADD, FAM107A, FAM110D, FAM111A, FAM124B, FAM167B, FAM219A, FAM241A, FAM32A, FAM3D, FAM43A, FAM78A, FAM89A, FAM89B, FAR2, FAS, FAT4, FAU, FBXO34, FBXO6, FBXW7, FCGRT, FCHO2, FCHSD2, FCN3, FDPS, FES, FEZ2, FGD5, FGD6, FGR, FHL3, FHL5, FHOD1, FKBP1C, FKBP4, FKBP9, FLI1, FLNB, FLOT1, FLT1, FLT4, FLVCR2, FMNL3, FMO2, FN1, FNBP1L, FNDC3B, FOS, FOSL1, FOSL2, FOXC1, FOXF1, FOXF2, FOXL2, FOXN3, FOXO1, FOXP1, FOXQ1, FRAS1, FRMD3, FRMD8, FRY, FSTL1, FTH1, FTL, FURIN, FUT1, FXYD5, FYN, FYTTD1, FZD4, FZD6, G3BP1, GABARAPL2, GABRR2, GADD45B, GADD45GIP1, GALK1, GALNT15, GALNT17, GALNT18, GAPDH, GARRE1, GAS6, GATA2, GATAD2A, GBA2, GBE1, GBP1, GBP2, GBP3, GBP4, GBP5, GBP6, GCH1, GCNT1, GFAP, GFOD1, GFOD2, GFUS, GGACT, GGT5, GIMAP1, GIMAP2, GIMAP4, GIMAP5, GIMAP6, GIMAP7, GIMAP8, GIPC3, GJA1, GJA4, GLIS3, GLRX, GLRX5, GLS, GMDS, GNA13, GNA14, GNAI2, GNAQ, GNAS, GNB1, GNB2, GNB4, GNG11, GNG4, GNG5, GNGT2, GNLY, GNS, GOLM1, GOLPH3, GPCPD1, GPD1L, GPR146, GPR35, GPR85, GPRC5A, GPSM3, GPX3, GRAMD1A, GRAP, GRAPL, GRB10, GRB14, GRK5, GRN, GRP, GRPEL1, GSDMD, GSK3B, GSTO1, GSTP1, GUK1, GULP1, GZMK, H1-10, H2AJ, H2AZ1, H3-3B, H4C3, HAPLN3, HBA1, HBA2, HBB, HBEGF, HCAR1, HDAC7, HDGFL3, HEBP2, HECA, HEG1, HELZ2, HERC2, HERC4, HERC5, HERC6, HERPUD1, HES1, HES4, HEY1, HHEX, HIC1, HIF1A, HIF3A, HIGD1B, HILPDA, HINT1, HIPK1, HIPK3, HIVEP1, HIVEP2, HK1, HLA-A, HLA-B, HLA-C, HLA-DPA1, HLA-DPB1, HLA-DRB1, HLA-DRB5, HLA-E, HLA-F, HLF, HLX, HMCN1, HMGA1, HNRNPA2B1, HNRNPA3, HNRNPAB, HNRNPF, HNRNPH1, HNRNPK, HNRNPM, HNRNPR, HNRNPU, HOPX, HPCAL1, HPGD, HRCT1, HSBP1L1, HSP90AA1, HSP90AB1, HSP90B1, HSPA12B, HSPA1A, HSPA1B, HSPA5, HSPA8, HSPB1, HSPD1, HSPG2, HSPH1, HYAL1, HYAL2, ICA1, ICAM1, ICAM2, ICAM3, ID1, ID3, IER2, IER3, IER5, IER5L, IFI16, IFI27, IFI35, IFI44, IFI44L, IFI6, IFIH1, IFITM2, IFITM3, IFNAR1, IFNGR1, IFNGR2, IGF1R, IGF2BP2, IGF2R, IGFBP3, IGFBP4, IGFBP6, IGFBP7, IHO1, IKBIP, IKBKB, IL12A, IL15, IL15RA, IL17RA, IL17RD, IL18BP, IL18R1, IL18RAP, IL1R1, IL27RA, IL32, IL4R, IL6, IL6R, IL6ST, IL7R, ILF2, ILK, IMPDH1, INMT, INPP5A, INPP5D, INPP5K, INSR, IQGAP1, IQSEC1, IRAK3, IRAK4, IRF1, IRF3, IRF6, IRF7, ISG15, ISG20, ISM1, ISYNA1, ITGA1, ITGA10, ITGA5, ITGA6, ITGAV, ITGB1, ITIH5, ITM2B, ITPKC, ITPR3, ITPRID2, ITPRIP, ITSN2, IVNS1ABP, IZUMO1, JAG1, JAG2, JAK1, JAK2, JAM2, JCAD, JMJD1C, JTB, JUN, JUNB, KANK2, KANK3, KANSL1, KAT6A, KAZALD1, KBTBD2, KCMF1, KCNJ12, KCNJ8, KCNK6, KCNT2, KCTD10, KCTD12, KCTD15, KDELR3, KDM7A, KDR, KIAA0040, KIAA1549, KIAA1671, KIF1C, KIF26A, KIF5B, KL, KLF10, KLF11, KLF2, KLF3, KLF4, KLF6, KLHL20, KLHL5, KLRF1, KMT2E, KPNA4, KRAS, KRT10, KRT15, KRT18, KRT19, KTN1, LACTB, LAMA2, LAMA3, LAMA4, LAMA5, LAMB2, LAMC1, LAMTOR5, LAP3, LAPTM4A, LASP1, LATS2, LAYN, LCP2, LDB2, LDHA, LDLR, LDLRAD3, LEF1, LEPR, LEPROTL1, LGALS1, LGALS3, LGALS9, LGI2, LHFPL6, LHX6, LIMA1, LIMK2, LIMS2, LIPG, LMAN2, LMBR1, LMCD1, LMO2, LNX2, LONRF1, LOXL2, LPAR6, LPCAT1, LRATD1, LRATD2, LRCH1, LRCOL1, LRP10, LRP8, LRRC32, LRRC8A, LRRFIP1, LSG1, LSR, LTBR, LUZP1, LXN, LY6E, LY6K, LY96, LYL1, LYPLA1, MACF1, MAFF, MAFK, MAGI1, MAGI3, MALL, MALT1, MAMDC2, MAN1A1, MAN1A2, MANF, MANSC1, MAP1LC3B, MAP2K1, MAP2K3, MAP3K1, MAP3K11, MAP3K20, MAP3K3, MAP3K6, MAP3K8, MAP4, MAP4K2, MAP4K3, MAPK11, MAPK12, MAPK1IP1L, MARVELD2, MAST4, MATN3, MBD2, MBNL1, MCAM, MCC, MCF2L, MCFD2, MCL1, MCM3, MCPH1, MCTP1, MDFI, MDK, ME3, MECOM, MEDAG, MEF2A, MEF2C, MEGF6, MERTK, MFAP3, MFHAS1, MFNG, MFSD2A, MGAT1, MGAT4A, MGLL, MGST2, MICA, MICB, MIDN, MIER2, MIPOL1, MKNK2, MLEC, MLKL, MLLT1, MLPH, MMD, MMRN1, MMRN2, MOB1A, MOB2, MOSMO, MOV10, MPDZ, MPG, MPRIP, MPZL1, MPZL2, MPZL3, MRPL1, MRPL14, MRPL17, MRPL32, MRPL33, MRTFB, MSI2, MSRB3, MSX1, MT1A, MT1E, MT1F, MT1G, MT1M, MT1X, MT2A, MTFP1, MTPN, MTRF1L, MTUS1, MTUS2, MVP, MX1, MX2, MXD4, MXRA7, MYC, MYCT1, MYD88, MYDGF, MYH9, MYL12A, MYL12B, MYL6, MYL9, MYLK2, MYO10, MYO1B, MYO1C, MYO1E, MYO5C, MYO9A, MYOF, MYORG, MYRIP, N4BP3, NAA38, NAA60, NAALADL1, NACA, NACA2, NAGS, NAMPT, NANS, NAPRT, NBEAL2, NBL1, NCK1, NCKAP1, NCOA1, NCOA3, NDEL1, NDUFA12, NDUFA6, NDUFA8, NDUFB10, NDUFB7, NDUFS5, NDUFS6, NDUFV2, NEBL, NECAP2, NECTIN2, NEDD4, NEDD9, NEK5, NEK7, NES, NET1, NFAT5, NFATC3, NFE2L1, NFIB, NFIL3, NFKB2, NFKBIA, NGLY1, NHERF2, NHSL3, NIBAN2, NID1, NKD2, NKTR, NLK, NLRC5, NLRP1, NME4, NMI, NNMT, NOC3L, NOD1, NOP10, NOP53, NOS3, NOSIP, NOSTRIN, NOTCH1, NOTCH4, NOVA2, NPAS2, NPIPB3, NPIPB4, NPIPB5, NPR1, NQO1, NR2F2, NR3C1, NR3C2, NR4A1, NR5A2, NRARP, NREP, NRM, NRN1, NRP1, NRP2, NUB1, NUCB1, NUCB2, NUCLEOLIN, NUDCD1, NUMB, NXN, NXT1, OAS1, OAS2, OAS3, OASL, OBSCN, OCIAD2, OCLN, OLFML2A, OMD, OOEP, OPA3, OPTN, OSBPL10, OSMR, OST4, P4HA2, P4HB, PABPC1, PABPC4L, PACSIN2, PALD1, PALM, PALMD, PAM, PAPOLA, PAPSS2, PAQR5, PARK7, PARP11, PARP12, PARP14, PARP4, PARP9, PARVA, PARVB, PAWR, PCBD1, PCBP1, PCCA, PCDH1, PCDH12, PCK1, PCMTD1, PDCD4, PDCD6IP, PDE10A, PDGFB, PDGFC, PDIA6, PDK1, PDLIM1, PDLIM4, PDLIM5, PDLIM7, PDP1, PDXK, PDZD2, PDZRN3, PEAR1, PEF1, PELI1, PERP, PES1, PFDN5, PFN1, PGAP6, PGCKA1, PGF, PGGHG, PGM2, PGR, PGS1, PHACTR1, PHB1, PHETA2, PHF10, PHKB, PHLDB2, PIAS2, PICALM, PIEZO1, PIK3C2A, PIK3C2B, PIK3R3, PINK1, PIP5K1C, PITPNA, PITPNB, PITPNC1, PITPNM2, PKIG, PKM, PKN1, PKN3, PLA1A, PLA2G4A, PLAAT4, PLAC9, PLAT, PLAUR, PLCB1, PLCB4, PLCG2, PLEC, PLEKHA7, PLEKHG1, PLEKHG2, PLIN2, PLK2, PLK3, PLOD2, PLPP1, PLSCR1, PLSCR2, PLSCR4, PLXNA2, PMAIP1, PML, PNP, PNRC1, PNRC2, PODN, PODXL, POFUT4, POLE4, POLG, POLR1H, POLR2A, POLR2L, POMP, PON2, PPA1, PPARD, PPBP, PPFIBP1, PPIA, PPIB, PPIC, PPM1F, PPM1G, PPP1CA, PPP1R12A, PPP1R13B, PPP1R13L, PPP1R15A, PPP1R18, PPP1R2, PPP1R3B, PPP3CA, PPP3CC, PPP4R1, PRDM1, PRDX1, PRDX6, PRELID1, PRELID2, PREX2, PRICKLE2, PRKAA1, PRKAR1A, PRKCH, PRKD2, PRKD3, PRMT2IP, PROB1, PROM1, PROS1, PROSER2, PRP4K, PRR13, PRRC2C, PRRG2, PRSS23, PRSS3, PRTG, PRX, PRXL2A, PRXL2C, PSMA4, PSMA7, PSMB1, PSMB10, PSMB6, PSMB8, PSMB9, PSMC3, PSME1, PSME2, PSMF1, PTAR1, PTBP1, PTBP3, PTEN, PTGES, PTGES3, PTGS2, PTMA, PTMS, PTP4A3, PTPN1, PTPN12, PTPN14, PTPRB, PTPRG, PTPRM, PTTG1IP, PVR, PXDC1, PXN, QPCT, RAB11A, RAB11FIP5, RAB13, RAB14, RAB17, RAB27A, RAB32, RAB5C, RAB7A, RABAC1, RAC1, RACK1, RAET1E, RAET1G, RAI14, RALA, RALB, RALGAPA1, RALGAPA2, RALY, RAMP2, RAMP3, RAN, RAP1A, RAP1B, RAP2A, RAPGEF1, RAPGEF2, RAPGEF3, RAPGEF4, RARB, RASA2, RASAL2, RASGRF2, RASGRP2, RASIP1, RASSF1, RASSF3, RB1, RBFOX2, RBM17, RBM20, RBM39, RBMS1, RBMS2, RBMS3, RBPMS, RCN1, RCSD1, RECQL, REEP3, RELA, RELB, RELL1, REP15, RESF1, REST, REXO2, RFC3, RFLNB, RFTN1, RFX3, RGCC, RGL2, RGS3, RGS5, RHBDF1, RHOA, RHOB, RHOC, RHOD, RHOJ, RIGI, RILPL2, RIMKLB, RIN1, RIN2, RIPK1, RIPOR1, RIT1, RNASE1, RND3, RNF114, RNF144B, RNF145, RNF19A, RNF19B, RNF213, RNF217, RNF7, RO60, ROBO4, ROCK1, ROCK2, ROMO1, RPH3AL, RRAS, RREB1, RSAD2, RSU1, RTP4, RTRAF, RUNDC3B, RUNX1T1, RUVBL1, S100A10, S100A11, S100A13, S100A16, S100A6, S1PR1, S1PR4, SACK1G, SAMD9, SAMD9L, SAMHD1, SAMM50, SAP18, SAP30L, SAV1, SBF2, SBNO2, SCAF11, SCAMP1, SCAND1, SCARB1, SCARF1, SDCBP, SDCBP2, SDF2L1, SEC14L1, SEC24D, SEC61B, SECTM1, SELE, SELENOK, SELENOM, SELENOS, SELENOW, SEMA3F, SEMA3G, SEMA6B, SEPHS2, SERBP1, SERF2, SERINC3, SERINC5, SERPINB1, SERPINB6, SERPINB8, SERPINB9, SERPINE1, SERPING1, SERPINH1, SERTAD1, SERTAD3, SESTD1, SET, SETX, SF3B5, SFT2D2, SGPP2, SH2D3C, SH3BGRL2, SH3BGRL3, SH3BP2, SH3BP4, SH3GLB1, SH3RF2, SH3TC1, SHANK3, SHB, SHC1, SHC2, SHE, SHISA3, SHISA5, SHOC2, SHROOM1, SIGIRR, SIK1, SINHCAF, SIPA1, SIPA1L2, SKI, SKIL, SLC12A4, SLC12A7, SLC15A3, SLC16A1, SLC16A13, SLC16A14, SLC16A4, SLC16A6, SLC19A3, SLC1A1, SLC1A7, SLC22A4, SLC25A24, SLC25A3, SLC26A2, SLC26A5, SLC2A1, SLC2A3, SLC30A1, SLC30A7, SLC31A1, SLC35A4, SLC35C1, SLC35F2, SLC35G2, SLC38A2, SLC38A3, SLC39A1, SLC39A10, SLC39A4, SLC39A8, SLC3A2, SLC40A1, SLC47A1, SLC49A3, SLC4A7, SLC52A2, SLC52A3, SLC5A4, SLC5A6, SLC7A1, SLC7A11, SLC7A5, SLC9A2, SLCO2A1, SLCO2B1, SLCO4A1, SLFN11, SLFN12, SLFN12L, SLFN13, SLFN5, SLK, SLPI, SMAD1, SMAD3, SMAD6, SMAD7, SMAD9, SMAGP, SMARCA2, SMCHD1, SMCO2, SMCO4, SMG1, SMIM3, SMNDC1, SMTN, SMTNL2, SMURF2, SMYD2, SNAP23, SNED1, SNRK, SNRPB, SNRPB2, SNRPD2, SNRPG, SNU13, SNX3, SOCS1, SOCS2, SOCS3, SOCS4, SOD2, SON, SORBS1, SORBS2, SORBS3, SOS1, SOX17, SOX18, SOX5, SOX7, SP100, SP110, SP140L, SPAAR, SPARC, SPARCL1, SPATS2, SPC25, SPCS3, SPEN, SPIDR, SPINK2, SPINK8, SPOCK2, SPOP, SPR, SPRED3, SPTAN1, SPTBN1, SQOR, SQSTM1, SRARP, SRGAP2B, SRGAP2C, SRGN, SRP14, SRPK1, SRPRA, SRSF3, SRSF4, SRSF7, SRSF9, SSH1, SSR2, SSU72, ST3GAL1, ST3GAL6, ST6GAL1, ST6GALNAC1, ST6GALNAC3, ST6GALNAC4, ST8SIA4, ST8SIA6, STAB1, STAG1, STARD4, STAT1, STAT3, STAT5B, STAT6, STAU2, STC1, STEAP1B, STING1, STK10, STK24, STK3, STOM, STRAP, STX11, STX12, STX3, STXBP1, STXBP6, SUB1, SULF2, SULT1B1, SULT1C4, SUMO2, SUPT4H1, SUSD6, SVIL, SWAP70, SYCP2, SYDE1, SYNE1, SYNE2, SYNGR2, SYNPO, SYPL1, SYT15, SZRD1, TACC1, TAF3, TAGLN2, TAL1, TAMALIN, TANC1, TANK, TAP1, TAPBP, TASOR2, TAX1BP1, TAX1BP3, TBC1D1, TBC1D22A, TBC1D30, TBC1D4, TBC1D8, TBC1D9, TBCD, TBPL1, TBX1, TBX3, TCAF2, TCF15, TCF4, TCF7L1, TCF7L2, TCIM, TCIRG1, TCN2, TCP1, TDRD10, TDRP, TEAD1, TEAD2, TEAD4, TEC, TEK, TENT4A, TENT5A, TENT5C, TES, TESC, TEX10, TEX264, TFAP2C, TFPI, TFRC, TGFB1, TGFB1I1, TGFBR2, TGFBR3, TGM2, TGOLN2, THBD, THSD1, THSD4, THSD7A, TICAM1, TIE1, TIFA, TIMP3, TINAGL1, TINF2, TIPARP, TIPE1, TJP1, TK1, TLCD2, TLE1, TLE5, TLN1, TLNRD1, TM4SF1, TM4SF18, TM6SF1, TM9SF2, TM9SF3, TMBIM6, TMCC3, TMED9, TMEM109, TMEM123, TMEM132C, TMEM204, TMEM219, TMEM243, TMEM255B, TMEM256, TMEM263, TMEM37, TMEM44, TMEM45B, TMEM50A, TMEM50B, TMEM51, TMEM70, TMEM74B, TMEM87B, TMEM88, TMEM92, TMOD3, TMPO, TMSB10, TNFAIP1, TNFAIP3, TNFAIP8, TNFRSF10A, TNFRSF10B, TNFRSF10C, TNFRSF10D, TNFRSF12A, TNFRSF14, TNFRSF1A, TNFRSF1B, TNFRSF4, TNFSF10, TNIP1, TNIP2, TNS1, TNS2, TNXB, TOMM7, TOR1AIP2, TOR4A, TP53I3, TPI1, TPM1, TPM2, TPM3, TPM4, TPR, TPST2, TPT1, TRABD2A, TRAF3IP2, TRAF5, TRAM1, TRAM2, TRAPPC1, TRAPPC3L, TRIB1, TRIB2, TRIM21, TRIM22, TRIM25, TRIM38, TRIM47, TRIM5, TRIM56, TRIM69, TRIO, TRIOBP, TRIP10, TRIR, TRMT112, TRPM4, TRPM6, TSC22D1, TSHZ1, TSHZ2, TSHZ3, TSKU, TSPAN12, TSPAN14, TSPAN4, TSPAN9, TTC23, TTC28, TUBA1B, TUBA1C, TUBA4A, TUBAL3, TUBB, TUBB4B, TUBB6, TUSC2, TWIST1, TXK, TXN, TXNDC17, TXNRD1, UACA, UBA52, UBALD2, UBB, UBC, UBE2D3, UBE2H, UBE2J1, UBE2L6, UBE2Q2, UBL5, UBN1, UBR2, UBR5, UBXN1, UFC1, UFM1, UGP2, UHMK1, UNC13B, UPP1, UQCRQ, USHBP1, USP12, USP15, USP18, USP3, USP34, USP53, USP6NL, UTP11, UTRN, UVRAG, VAMP5, VAMP8, VANGL1, VAPA, VASP, VAT1, VCAM1, VCL, VCP, VDAC2, VEGFC, VEZT, VGLL4, VIM, VIP, VOPP1, VPS13A, VSIG2, VSIR, VTI1A, VWA2, VWF, WARS1, WASF2, WDFY1, WDR1, WIPI1, WNT2B, WTAP, WTIP, WWC2, WWP1, WWTR1, XAF1, XBP1, XKR6, XPR1, XRN1, XRN2, YAP1, YBX1, YBX3, YES1, YWHAB, YWHAH, YWHAZ, YY1, ZBTB16, ZBTB18, ZBTB38, ZBTB42, ZBTB46, ZC3H12A, ZC3H7A, ZC3HAV1, ZDHHC23, ZEB1, ZFAND3, ZFP36, ZFP36L1, ZFPM2, ZFYVE28, ZIC2, ZIC5, ZMYM4, ZNF217, ZNF22, ZNF267, ZNF343, ZNF366, ZNF385B, ZNF385D, ZNF407, ZNF423, ZNF593, ZNF800, ZNF83, ZNF90, ZNFX1, ZNRD2, ZNRF1, ZNRF3, ZSWIM4, ZYX
